Source: Rummagene, which extracts columns of genes from supplementary tables. Genes are given as human symbols even where the study used another organism, and not in the table's order.

Genes (27): DCUN1D1, PLEKHA1, TMPRSS2, PPL, FAM8A1, FBXW5, SHC1, THUMPD1, PKN2, RETREG1, THNSL2, CLK1, EEF1AKMT2, MTFR1, BTF3L4, VEGFA, WTAP, PER2, IL20RA, TAF5L, BCAS2, ASB8, ARGLU1, NOL8, GTF2H1, GTF2E1, CDK5R1
Column: cancers-11-01613.nxml--Gene_Symbol
Caption: the 261 genes, 27 genes were finally identified as putative direct targets of MIR452 (**Table 1**)  The putative target genes of microRNA 452 (MIR452) identified and predicted by both the microarray analysis from the MIR452-overexpressed cells and the bioinformatics methodsARGLU1ASB8BCAS2BTF3L4CDK5R1CLK1DCUN1D1FAM134BFAM8A1FBXW5GTF2E1GTF2H1IL20RAMETTL10MTFR1NOL8PER2PKN2PLEKHA1PPLSHC1TAF5LTHNSL2THUMPD1TMPRSS2VEGFAWTAP

Paper: PMC6826374
